Source: Rummagene, which extracts columns of genes from supplementary tables. Genes are given as human symbols even where the study used another organism, and not in the table's order.

Genes (12): SERPINA3 SERPING1 APOC1 APP HBB APOA2 TTR SPP1 VGF FGA CST3 DEFA1
Column: BMRI2016-5139651.nxml--Gene_name
Caption: proteins as prediction results. The detailed predicted information was listed in Tables 5 and **6**  B-Q VS B-H group differential protein predicting outcomesAPPFGADEFA1VGFSERPING1SERPINA3APOC1TTRSPP1HBBAPOA2CST3

Paper: PMC5075590
